Source: Rummagene, which extracts columns of genes from supplementary tables. Genes are given as human symbols even where the study used another organism, and not in the table's order.

Genes (13): SERPINB7, LTBP1, DUSP6, LAMC2, PRDM8, SERPINE1, TINAGL1, GCHFR, SOX2, TNS4, THBS1, INHBA, SOX9
Column: cancers-16-00439.nxml-Table_3-Unnamed_0

Paper: PMC10814462
